Paper: PMC12381125 (part 2 of 2)
Source: Rummagene, which extracts columns of genes from supplementary tables. Genes are given as human symbols even where the study used another organism, and not in the table's order.

Column: 41467_2025_62702_MOESM3_ESM.xlsx-B_W6_ovary_DEG-W6_3_ovary_vs_adrenal
Genes (593): A4GALT, AAMDC, ABCC1, ABTB2, ACKR2, ACKR3, ACOT7, ACSL1, ACTG2, ACTR3, ADAMTS9, ADAMTSL2, ADGRB1, AFP, AGPAT3, AGPAT4, AHSG, AKAP12, AKAP7, ALAS1, ALB, ALDH1A2, ALPL, AMDHD1, AMHR2, AMIGO2, AMMECR1, AMOT, ANGPT1, ANGPTL4, ANKDD1B, ANKH, ANO8, ANXA5, ANXA6, APOE, ARHGAP36, ARHGEF2, ARHGEF6, ARL4A, ARL4C, ARNT2, ARPC1B, ARX, ASAH1, ASB4, ASIC1, ASXL3, ATF7IP2, ATP1A2, ATP2C2, ATP5F1D, AXIN2, B3GNT7, BACE2, BACH2, BASP1, BCAM, BEND4, BIN1, BMAL1, BMP5, BNC2, BOLA3, BRINP1, BTBD3, BTG2, C11orf96, C1QTNF1, C1orf21, CA10, CAB39L, CACHD1, CACNB3, CADM1, CALB1, CALB2, CAMK2B, CAPRIN2, CARD11, CARMIL1, CBLB, CCDC69, CCDC85B, CCDC85C, CCDC92, CCM2L, CCND1, CCND3, CCNE1, CCNJL, CD200, CD34, CDH11, CDH20, CDH5, CDKN1C, CDON, CEBPB, CECR2, CELSR1, CERS6, CERT1, CHD7, CHGB, CHRNA7, CLCN5, CLDN11, CLSTN3, CLTB, CNRIP1, CNTNAP4, COL13A1, COL2A1, COL6A6, COL9A3, COQ2, CPED1, CPT1A, CRACD, CRB1, CRYM, CSMD1, CTNNA2, CTSA, CTSB, CTSC, CTSH, CTXN1, CUL4B, CYB5B, CYP11A1, CYP11B2, CYP17A1, CYP21A2, DAAM2, DACH1, DBN1, DDX4, DENND2B, DES, DHCR24, DHX58, DLC1, DLG3, DLK1, DMD, DMRT1, DMXL1, DPF3, DPP4, DPPA4, DPYSL4, DSE, DSP, DTNA, DUOX2, DUSP10, DUSP14, DUSP5, ECE1, EDNRB, EEF1A2, EFNB1, EGFLAM, EGFR, ELOVL1, EMC7, EMX2, EPAS1, EPB41, EPB41L1, EPB41L2, EPHX1, EPSTI1, ERBB3, ETNK2, EXOC3L2, EXTL3, F5, FAM114A1, FAM171A1, FAM178B, FAM20B, FBXO10, FDX1, FGB, FGF12, FGF13, FGF18, FHDC1, FJX1, FLRT3, FMNL1, FNBP1L, FOSL2, FOXC1, FOXC2, FOXL2, FREM2, FSTL4, FXYD6, FZD1, FZD5, GABBR2, GABRB2, GADD45G, GATA4, GATM, GCGR, GCH1, GEM, GFRA1, GIP, GJA1, GNRHR, GPC3, GPC4, GPC6, GPX3, GRB14, GREB1, GREB1L, GRIP1, GRK5, GSTA3, GUCY1A2, H1-0, HDAC9, HERC5, HERPUD1, HHIP, HIC1, HIP1, HIP1R, HOXA3, HOXA5, HOXD3, HOXD4, HOXD9, HPCAL1, HPGD, HSDL1, HSDL2, ID3, IFI44, IFI6, IFIH1, IFT27, IGDCC4, IGLON5, IGSF8, IGSF9, INHA, INKA2, INSR, IRF9, IRX5, ISG15, ITGA9, ITPR2, ITPR3, JARID2, JUNB, JUP, KANK3, KCNC4, KCNK3, KCNN1, KCTD12, KIRREL1, KISS1, KITLG, KLF5, KLHDC8A, KLHL23, KLHL24, KNDC1, L1TD1, LAMA1, LAMA4, LAMA5, LAPTM4B, LDB2, LDLR, LEF1, LGALS3BP, LHX9, LIPA, LMO4, LONP1, LRATD2, LRFN5, LRIG1, LRRC15, LSAMP, LSR, LTBP1, LTBP4, MAN1A1, MAN2A1, MANEA, MAP1LC3A, MAP2, MAP3K1, MAP3K15, MAP3K5, MARCKSL1, MATCAP1, MBNL3, MCF2, MCTP2, MDH2, MED12L, MEF2C, MEIS2, MFAP3L, MFGE8, MICAL1, MICAL2, MICAL3, MID2, MME, MORC4, MOV10, MRAP, MRO, MSC, MSH6, MT2A, MTUS2, MVK, MXI1, MYB, MYL7, MYL9, MYO1B, MYO5B, MYRF, N4BP2L1, NAGA, NAGPA, NANOS1, NANOS3, NAV2, NDRG2, NDRG4, NFATC2, NHSL3, NID1, NID2, NME7, NOAZFP, NPC1, NPNT, NPR3, NR1H4, NR2F1, NR6A1, NRG1, NRK, NRP1, NRXN2, NSG1, NTRK2, NWD2, OGDHL, OGN, OLFML2A, OLFML3, OSMR, OSR2, P4HA2, PACC1, PACRG, PACSIN3, PAG1, PALLD, PAPLN, PAPSS1, PAPSS2, PARP12, PAWR, PCED1B, PCMTD1, PCSK5, PDE1C, PDE2A, PDE5A, PDZRN3, PEAK1, PGM5, PHF24, PHLDA1, PHLDB2, PIEZO2, PIM2, PKDCC, PLBD2, PLCL1, PLD1, PLEKHG5, PLIN3, PLSCR3, PLXNB1, PLXND1, POC1B, POLK, PPARGC1B, PPFIA4, PPIC, PPIF, PPP1R1A, PPP2R5A, PPP4R4, PRDM1, PRDM6, PRELP, PRKACA, PRKCQ, PRLR, PRRT1, PRSS35, PSMB10, PSMD9, PTCH1, PTGDS, PTK7, PTN, PTPRK, PTPRN2, PWWP3B, RAB15, RAB31, RAB6B, RALGPS2, RAPGEFL1, RARB, RASGEF1B, RBM47, RBP1, REEP1, RELN, RESF1, RETSAT, REXO2, RGS5, RHOB, RHOD, RHOJ, RIGI, RIMS4, RNASET2, RNF8, RORA, RSPO1, RUNX1, SALL1, SAMD12, SATB1, SBK1, SCARB1, SDC3, SDS, SEMA3F, SEMA6D, SEPTIN11, SEPTIN6, SERINC5, SERPINA5, SERPINB9, SERPINE2, SETD1B, SFRP1, SFRP2, SGK1, SGSH, SH3RF1, SHH, SIL1, SIPA1L2, SIRPA, SKAP2, SLC19A1, SLC1A2, SLC25A29, SLC26A2, SLC29A1, SLC2A13, SLC43A2, SLC44A1, SLC44A3, SLC7A1, SLITRK2, SMAD3, SNTA1, SOAT1, SOD2, SOX4, SOX5, SOX6, SPARC, SPRY1, SPRY4, SPTLC3, SRCIN1, ST8SIA1, ST8SIA4, STAMBPL1, STAR, STAT1, STXBP1, SULT1E1, SULT2A1, SYNGAP1, SYT10, SYTL2, SYTL4, TAF7, TAFA1, TARS3, TBC1D10A, TBX3, TCAF1, TEAD2, TENM1, TES, TGFB2, TGFBR2, TGFBR3, THY1, TIMP3, TINAGL1, TMC6, TMEFF1, TMEM120A, TMEM151B, TMEM200A, TMEM229B, TMEM35A, TMEM97, TNFRSF12A, TNNI1, TNNT2, TOM1L1, TOMM5, TOX3, TP53I11, TP53INP1, TP53INP2, TPBG, TPCN1, TPM1, TPM2, TRANK1, TRIM14, TRIM2, TRIM71, TRPM3, TRPS1, TSHZ3, TSPAN18, TSPOAP1, TWIST2, TXNRD3, TYRO3, UBE2E1, UBE2E2, UBE4B, UCHL1, UNC5C, UNC5D, USP18, UTF1, VAT1L, VLDLR, VSTM2L, WASF1, WDR86, WNT2B, WNT5A, WNT6, WT1, ZEB2, ZFHX4, ZFP36L1, ZHX3, ZMAT4, ZMYM3, ZNF33B, ZNF664, ZNF703, ZNRF3

Column: 41467_2025_62702_MOESM3_ESM.xlsx-C_W5_ovaries_vs_W6_ovaries-W5_3_vs_W6_2
Genes (5): AMHR2, IFI6, MFGE8, NR5A1, WT1

Column: 41467_2025_62702_MOESM3_ESM.xlsx-C_W5_ovaries_vs_W6_ovaries-W5_4_vs_W6_3
Genes (5): COL4A3, GCG, MATN3, RBP2, TINAG

Column: 41467_2025_62702_MOESM3_ESM.xlsx-D_W5_ovaries_vs_testes-W6_1_testis_vs_W6_2_ovary
Genes (11): C19orf33, CLIC2, CLIC5, ESRRG, GRIN2A, KCNJ15, KNG1, LRRC7, PSD2, REN, VGF

Column: 41467_2025_62702_MOESM3_ESM.xlsx-D_W5_ovaries_vs_testes-W6_1_testis_vs_W6_3_ovary
Genes (6): COL4A3, ESRRG, KCNJ16, NEUROG2, PTCHD4, PYY

Column: 41467_2025_62702_MOESM3_ESM.xlsx-E_CosMx_clusters_W6-Unnamed_2
Genes (569): ABL1, ACKR3, ACKR4, ACP5, ACTA2, ACTG2, ACVR1, ACVR1B, ACVRL1, ADGRA2, ADGRA3, ADGRE2, ADGRE5, ADGRF3, ADGRG3, ADGRG5, ADGRL1, ADGRL2, ADGRV1, ADIRF, AHI1, AKT1, ALCAM, ANGPT2, ANXA2, ANXA4, APOA1, APOC1, APOE, APP, AQP3, AR, ARF1, ARG1, ATG12, ATG5, ATP5F1B, ATP5F1E, ATR, AXL, AZU1, B3GNT7, BAG3, BASP1, BAX, BBLN, BCL2, BCL2L1, BGN, BIRC3, BIRC5, BMP1, BMP2, BMP4, BMP7, BRAF, BST2, BTF3, BTG1, BTK, C11orf96, C1QA, C1QB, C1QC, CACNA1C, CALB1, CALD1, CALM1, CALM2, CALM3, CASP3, CAV1, CCDC80, CCL11, CCL20, CCL21, CCL5, CCL8, CCND1, CCR10, CCR7, CD14, CD164, CD19, CD1C, CD24, CD276, CD28, CD36, CD3G, CD40, CD40LG, CD44, CD47, CD52, CD58, CD59, CD63, CD81, CD8A, CD93, CDH11, CDH19, CDKN1A, CEACAM1, CELSR1, CELSR2, CHEK1, CHEK2, CLDN4, CLEC10A, CLEC4A, CLOCK, CLU, CNTFR, COL11A1, COL12A1, COL15A1, COL16A1, COL18A1, COL1A1, COL1A2, COL27A1, COL3A1, COL4A1, COL4A2, COL4A5, COL5A1, COL5A2, COL6A1, COL6A2, COL6A3, COL9A2, COL9A3, COTL1, COX4I2, COXFA4L2, CRIP1, CRYAB, CSF1, CSF1R, CSF2, CSF3R, CSK, CSTB, CTNNB1, CTSD, CTSW, CUZD1, CXCL10, CXCL12, CXCL14, CXCL17, CXCL5, CXCR2, CXCR3, CXCR4, CXCR5, CYP1B1, CYSTM1, DCN, DDR1, DDR2, DLL4, DNMT1, DNMT3A, DPT, DST, DUSP1, DUSP2, DUSP5, DUSP6, EFNA1, EFNA4, EFNA5, EFNB1, EGFR, ELANE, EMP3, ENG, ENO1, EPHA2, EPHB2, EPHB3, EPHB4, EPHB6, EPOR, ERBB2, ERBB3, ETS1, ETV4, ETV5, EZH2, EZR, FABP5, FASN, FAU, FGF12, FGF13, FGF18, FGF9, FGFR1, FGFR2, FGFR3, FGG, FHIT, FLT3LG, FN1, FOS, FOXF1, FOXP3, FPR1, FYN, FZD5, FZD7, FZD8, G0S2, G6PD, GADD45B, GATA3, GC, GLUD1, GLUL, GPER1, GPX1, GPX3, GSK3B, GSN, GSTP1, H2AZ1, H4C3, HBB, HCK, HDAC1, HDAC11, HDAC3, HDAC4, HDAC5, HEY1, HIF1A, HLA-DPA1, HMGB2, HMGCS1, HMGN2, HSP90AA1, HSP90AB1, HSP90B1, HSPB1, HSPG2, ICOS, ICOSLG, IDO1, IER3, IFI27, IFI6, IFIT3, IFITM1, IFITM3, IFNG, IGF1, IGF1R, IGF2, IGFBP3, IGFBP5, IGFBP6, IGFBP7, IL11, IL11RA, IL12RB1, IL13RA1, IL15RA, IL17B, IL17D, IL17RA, IL1RAP, IL20, IL23A, IL24, IL27RA, IL2RG, IL34, IL6R, IL6ST, IL7R, INHA, INSIG1, INSR, IRF3, ISG15, ITGA2, ITGA3, ITGA5, ITGA6, ITGA9, ITGAE, ITGAM, ITGAV, ITGB1, ITGB5, ITM2A, ITM2B, JAG1, JAK1, JUN, JUNB, KIT, KITLG, KLF2, KLK3, KRT1, KRT15, KRT17, KRT18, KRT19, KRT7, KRT8, KRT86, LAMP2, LDB2, LDHA, LDLR, LEFTY1, LGALS1, LGALS3BP, LGALS9, LMNA, LPAR5, LTB, LUM, LYN, MAF, MAP2K1, MAPK13, MAPK14, MARCKSL1, MET, MIF, MKI67, MMP14, MMP2, MMP7, MMP9, MPO, MRC2, MS4A6A, MT1X, MT2A, MTOR, MX1, MXRA8, MYC, MYH11, MYL12A, MYL4, MYL7, MYL9, MZB1, NACA, NANOG, NCAM1, NDRG1, NELL2, NFKB1, NFKBIA, NGFR, NKG7, NLRP1, NLRP3, NOD2, NOSIP, NOTCH1, NOTCH3, NPPC, NR1H2, NR1H3, NR2F2, NR3C1, NRXN1, NTRK2, NUPR1, NUSAP1, OASL, P2RX5, PARP1, PCNA, PDCD1, PDGFA, PDGFB, PDGFRA, PDS5A, PECAM1, PFN1, PGF, PGR, PHLDA2, PLAC8, PLAC9, PLCG1, PLD3, PNOC, POU5F1, PPARA, PPARD, PPIA, PRF1, PROX1, PRSS2, PRTN3, PSAP, PTGDR2, PTGDS, PTGES, PTGES2, PTGES3, PTGIS, PTGS1, PTK2, PTK6, PTPRCAP, PTTG1, PXDN, QRFPR, RAC1, RAC2, RACK1, RAMP1, RAMP2, RAMP3, RARA, RARRES2, RBM47, RBPJ, RELA, RELT, RGCC, RGS1, RGS2, RGS5, RIGI, RNF43, ROR1, RORA, RPL21, RPL22, RPL32, RPL34, RPL37, RPS4Y1, RUNX3, RXRB, RYK, RYR2, S100A10, S100A2, S100A4, S100A6, SAT1, SCG5, SEC61G, SELENOP, SELPLG, SERPINA1, SERPINH1, SFN, SH3BGRL3, SIGIRR, SLC2A1, SLC40A1, SLCO2B1, SMAD2, SMAD4, SMARCB1, SMO, SNAI1, SNAI2, SOD1, SOD2, SOX4, SOX9, SPOCK2, SPRY2, SQLE, SQSTM1, SRC, SREBF1, SRSF2, SST, ST6GALNAC3, STAT1, STAT3, STAT5A, STAT5B, STAT6, STMN1, TACSTD2, TAGLN, TAP2, TBX21, TCAP, TCF7, TFEB, TGFB1, TGFB2, TGFB3, TGFBI, TGFBR1, TGFBR2, THBS1, THBS2, THSD4, TIE1, TIMP1, TLR2, TLR8, TNFRSF12A, TNFRSF18, TNFRSF19, TNFRSF1A, TNFRSF1B, TNFRSF21, TNFRSF4, TNFSF10, TNFSF12, TNFSF14, TNFSF15, TNFSF8, TNFSF9, TNNC1, TNNT2, TOP2A, TP53, TPI1, TPM1, TPM2, TPT1, TSC22D1, TTN, TTR, TUBB, TUBB4B, TWIST1, TWIST2, TYK2, TYMS, UBA52, UBE2C, VCAN, VEGFA, VEGFB, VEGFC, VEGFD, VHL, VIM, VPREB3, VSIR, VTN, VWA1, WIF1, WNT10B, WNT3, WNT5A, WNT7A, WNT7B, WNT9A, XBP1, YBX3, YES1, ZBTB16, ZFP36

Column: 41467_2025_62702_MOESM3_ESM.xlsx-E_CosMx_clusters_W6-Unnamed_8
Genes (327): ACKR3, ACKR4, ACTG2, ACVR1, ADGRA2, ADGRL2, ADGRV1, ADIRF, AHI1, AKT1, ALCAM, ANGPT2, ANXA1, ANXA4, APOA1, APOC1, APOE, AQP3, AR, ARG1, ATG5, ATP5F1B, B3GNT7, BAG3, BASP1, BBLN, BCL2, BCL2L1, BGN, BIRC3, BMP3, BMP4, BTK, C11orf96, CALD1, CALM1, CALM2, CALM3, CAV1, CCL21, CCL5, CCND1, CD14, CD1C, CD24, CD276, CD28, CD3G, CD52, CD58, CD81, CDH19, CDKN1A, CDKN3, CEACAM1, CELSR2, CLEC10A, CLEC4A, CLOCK, CLU, CNTFR, COL11A1, COL15A1, COL16A1, COL18A1, COL1A1, COL1A2, COL3A1, COL4A1, COL4A2, COL4A5, COL5A2, COL6A1, COL6A2, COL6A3, COL9A3, COTL1, CRIP1, CRP, CSF1, CSF1R, CSTB, CTNNB1, CTSD, CUZD1, CXCL12, CXCL13, CXCL17, CXCL5, CXCR1, CXCR2, CXCR3, CXCR4, CYP1B1, DCN, DDR1, DDR2, DHRS2, DNMT3A, DPP4, DPT, DUSP2, DUSP5, DUSP6, EFNA1, EFNA4, EFNA5, EFNB1, EMP3, ENO1, EPHA2, EPHB2, EPHB6, FABP5, FAP, FAU, FGF13, FGF7, FGFR3, FGG, FHIT, FKBP5, FN1, FOS, FYN, FZD1, FZD5, FZD7, FZD8, G0S2, GC, GCG, GLUD1, GLUL, GPX1, GSN, GSTP1, H2AZ1, H4C3, HDAC1, HDAC11, HDAC4, HEY1, HIF1A, HLA-DPA1, HMGB2, HMGCS1, HMGN2, HPGDS, HSP90AA1, HSP90AB1, HSPB1, ICOS, ICOSLG, IDO1, IER3, IFI27, IFI6, IFIT3, IFITM1, IFITM3, IGF1R, IGF2, IGFBP3, IGFBP5, IGFBP7, IL11RA, IL12RB2, IL13RA1, IL15RA, IL17D, IL20, IL2RG, IL7R, INHA, ISG15, ITGA9, ITGAM, ITGAV, ITGB1, ITGB5, ITM2A, JAG1, JAK1, JUN, JUNB, KITLG, KRT1, KRT18, KRT19, KRT8, LAMP2, LDB2, LGALS1, LTB, LUM, LYN, MAP2K1, MAPK13, MAPK14, MARCKSL1, MIF, MKI67, MMP14, MMP2, MMP7, MRC2, MT1X, MT2A, MTOR, MX1, MYH11, MYL12A, MYL4, MYL7, MYL9, NACA, NANOG, NCAM1, NLRP1, NLRP3, NOD2, NPPC, NR1H2, NR2F2, NRG1, NRXN1, NUSAP1, PCNA, PDGFRA, PECAM1, PFN1, PGF, PLAC8, PLAC9, PLCG1, PLD3, POU5F1, PPARA, PPARD, PPIA, PROX1, PRSS2, PSAP, PTGES, PTGES3, PTK2, PTTG1, QRFPR, RAC1, RACK1, RAMP1, RAMP2, RARRES2, RBPJ, RGCC, RGS1, RGS2, RGS5, RIGI, ROR1, RPL22, RPL34, RPL37, RPS4Y1, RXRB, RYR2, S100A10, S100A2, S100A6, SAT1, SEC23A, SELENOP, SERPINA1, SERPINH1, SH3BGRL3, SLC2A1, SMAD2, SMAD4, SMARCB1, SMO, SOD1, SOX4, SPRY2, SRSF2, ST6GALNAC3, STAT1, STAT4, STMN1, TAGLN, TAP2, TCAP, TCF7, TGFB2, TGFB3, TGFBI, TGFBR1, THSD4, TIMP1, TLR2, TNFAIP6, TNFRSF1A, TNFSF14, TNFSF15, TNFSF8, TNNC1, TOP2A, TPM1, TPM2, TPT1, TSC22D1, TTN, TTR, TUBB, TUBB4B, TWIST1, TWIST2, TXK, UBA52, UBE2C, VEGFA, VEGFC, VEGFD, VIM, VTN, WNT3, YBX3

Column: 41467_2025_62702_MOESM5_ESM.xlsx-A_Granulosa_cluster_genes-gene
Genes (712): A4GALT, ACTA2, ACTG2, ADAMTS1, ADAMTS19, ADAMTSL3, ADCYAP1R1, ADGRG1, ADH1B, ADIRF, ADM, AHR, AKR1B10, AKR1C3, ALAS2, ALDH1A3, ALOX15, ANG, ANGPT1, ANGPTL2, ANGPTL6, ANKRD2, ANKRD44, ANO4, ANXA1, ANXA2, ANXA3, APOD, AQP3, AREG, ARHGAP11A, ARHGEF39, ARL2, ARPP21, ASAH1, ASIC1, ASPM, ATF3, ATL1, ATP1A4, AURKA, AURKB, AZU1, B3GALT2, B3GNT7, BBOX1, BDKRB2, BHLHE40, BIRC3, BMP7, BNC1, BORA, BRINP1, BRINP3, BUB1, BUB1B, C19orf33, C1QB, C1QL1, C3, C4BPB, C7, C9orf152, CA2, CACNG3, CALY, CAMK2N1, CCDC42, CCDC68, CCL2, CCL20, CCN2, CCN3, CCNA1, CCNA2, CCNB1, CCNB2, CCND1, CD34, CD36, CD52, CD53, CD83, CD93, CDC20, CDC25C, CDC6, CDCA2, CDCA3, CDCA8, CDCP1, CDK1, CDKN1A, CDKN2C, CDKN3, CENPF, CENPI, CENPN, CEP55, CEP85L, CES1, CFAP45, CFAP54, CFAP73, CFD, CHL1, CHRNA3, CHST15, CHST7, CILP, CKAP2, CKAP2L, CLDN11, CLDN5, CLIC3, CLIC4, CLIC5, CLSTN2, CNN1, CNTN4, CNTNAP4, COBL, COL12A1, COL16A1, COL17A1, COL1A2, COL4A1, COL6A3, COL6A6, COL9A1, COTL1, COX4I2, COX6A2, CPB1, CPM, CR2, CRABP1, CRB1, CREB3L1, CREB5, CRIP1, CRTAC1, CRYGC, CSF1R, CSRNP1, CST6, CTHRC1, CTSH, CTSS, CXCL14, CXCL16, CYP11A1, CYP19A1, CYP1B1, CYSLTR1, CYSTM1, DACT2, DAPL1, DCDC2, DDIT4, DDX11, DDX60, DEFB123, DEPDC1, DEPDC1B, DEPP1, DHCR24, DHRS2, DKK1, DKK3, DLGAP5, DLK1, DNAH11, DNAH8, DOK7, DPP10, DPT, DRC12, DSCC1, DSEL, DSP, DTL, DUSP2, E2F8, ECEL1, ECT2, EDN3, EFHD1, EFNB1, EFNB2, EGFL6, EGFR, EGR1, EGR2, EGR4, ELF3, ELN, EMCN, EMILIN1, EMILIN3, EMP1, EN1, ENTPD1, EPB42, EPHA2, EPYC, ERCC6L, ERG, ESCO2, ESR1, ETS1, ETS2, EXO1, EYA1, F2RL1, F3, F5, FAM13C, FAM167A, FAM20A, FAM78A, FAP, FAT1, FBN1, FBXO40, FERMT1, FHOD3, FIBIN, FIGLA, FKBP5, FLI1, FMR1NB, FNBP1, FOS, FOXA2, FOXM1, FREM3, FRZB, FSIP2, FST, GADD45A, GAL, GALNT3, GDNF, GEM, GJA1, GJA4, GJB2, GLB1L3, GPC3, GPM6A, GPRC5A, GPX1, GRIK1, GRP, GRXCR1, GSTA3, GTSE1, GTSF1, GUCA2A, GZMM, H1-5, H1-8, H3C1, H3C15, HAPLN1, HASPIN, HES1, HES4, HEYL, HIC1, HJURP, HMCN1, HMGA1, HMGB2, HMGN5, HMMR, HMOX1, HOPX, HPD, HPGD, HPSE, HRC, HS3ST5, HSD17B1, HSD17B2, HSD3B2, HSH2D, HSPG2, HTRA3, ICAM1, ID3, IER3, IFI27, IFI44L, IGF1, IGF2BP2, IGFBP1, IGFBP3, IGSF21, IL16, IL27RA, IL33, IL6R, INHA, INHBA, INHBB, IQGAP3, ISG15, ISOC1, ITGA5, ITGA6, ITGA8, ITGAX, ITLN1, JUN, KCNA1, KCNE3, KCNJ2, KCNQ4, KCTD8, KDR, KHDRBS3, KIF11, KIF14, KIF15, KIF20A, KIF23, KIF26A, KIF2C, KIF4A, KIF5C, KIFC1, KIT, KLF10, KLF4, KLK1, KLK11, KRT16, KRT5, L1CAM, LAMA4, LAMB1, LAMC3, LCN2, LCP1, LDB2, LEF1, LGALS3, LGI4, LHX9, LIMS2, LIX1, LMNA, LMO2, LMOD1, LRGUK, LRP1B, LRP8, LRRC17, LRRC32, LRRC3B, LRRTM3, LUM, LYVE1, MACC1, MACF1, MAFF, MAL, MAP3K8, MBNL3, MBP, MCAM, MCL1, MCM10, MDFI, MEIS1, MEPE, MET, METRNL, MFAP4, MGARP, MGLL, MGP, MKI67, MMD, MOXD1, MSC, MSLN, MTUS2, MYBL2, MYCN, MYH11, MYH3, MYL7, MYOCD, MYOG, NAAA, NAALAD2, NCAM1, NCAPG, NDC80, NDRG1, NEFL, NEFM, NEIL3, NELL1, NES, NFKBIA, NGF, NGFR, NHERF1, NHSL2, NIBAN1, NLRP5, NLRP7, NPPB, NPTX1, NPY, NR0B1, NR1H4, NR2F2, NR4A1, NR4A2, NR4A3, NRK, NRXN1, NRXN3, NTN4, NTNG2, NTRK2, NUF2, NUSAP1, NXPH4, OAS2, OGN, OLFML1, OMA1, ONECUT1, OSR2, P2RY14, PADI4, PAGE1, PAGE4, PALM3, PAPLN, PAPPA, PARP14, PARPBP, PAX6, PBK, PCDH19, PCDH8, PCLAF, PCLO, PCOLCE, PCP4, PDE1A, PDLIM1, PDLIM4, PECAM1, PENK, PF4, PGM2L1, PHLDA2, PI15, PI16, PIEZO1, PIF1, PIMREG, PLA2G2A, PLAAT4, PLAC1, PLAC8, PLEKHH2, PLK1, PLK2, PLLP, PLP1, PLXDC1, PLXDC2, PMP22, PNLIPRP2, POC1A, PODN, POLE, POLQ, POPDC2, POU3F1, PPARG, PPBP, PPP1R17, PPP1R1A, PPP1R27, PRC1, PRKCH, PRKG2, PRND, PROM1, PRRX1, PRTN3, PRUNE2, PSAT1, PSMB9, PTCHD1, PTGER4, PTGS2, PTH1R, PTHLH, PTPRE, PTPRN, PTPRQ, PTPRZ1, PTTG1, PVALB, PXYLP1, RAB17, RAB25, RACGAP1, RAD51AP1, RAD51AP2, RAI14, RAMP1, RARRES1, RASL11B, RBPMS, RCSD1, RDH10, RELB, RERG, RFTN1, RGCC, RGMB, RGS3, RHAG, RHOH, RHOV, RIMS4, RIPOR2, RNF213, RPS18, RPS20, RRM2, RSPO3, RUNX1, RXRG, S100A2, S100A6, SCARB1, SCEL, SCN4B, SCNN1A, SCTR, SEMA3A, SEMA3D, SEMA3E, SEMA6A, SERPINA3, SERPINA5, SERPINE1, SERPINE2, SETBP1, SFRP4, SGIP1, SGK1, SGO1, SGO2, SGPP2, SH3GL3, SHCBP1, SHISAL2B, SLA, SLC17A8, SLC1A1, SLC1A3, SLC26A7, SLC67A2, SLC6A1, SLC6A3, SLC6A6, SLC7A2, SLCO4A1, SLCO5A1, SLFN5, SLITRK2, SLITRK4, SLPI, SMC1B, SMIM32, SMOC1, SMOC2, SMPD3, SMPX, SMTNL2, SNAI2, SNCA, SOCS3, SOD3, SORCS3, SOX17, SOX8, SOX9, SPAG5, SPARCL1, SPATA17, SPATA22, SPC24, SPC25, SPEGNB, SPHKAP, SPIB, SPINK2, SPOCK2, SPON2, SQLE, SST, STC1, STING1, STK17B, STMN4, STMND1, STXBP6, SULT1C4, SULT1E1, SUSD3, SVIL, SYNM, SYT4, SYT6, SYTL2, TACC3, TAGLN, TAGLN3, TDRD6, TEX101, TFPI2, TGFB1, TGFBI, TGFBR3, THBS1, THBS2, THBS4, THY1, TICRR, TIE1, TIMP3, TJP3, TM4SF1, TM4SF5, TMEFF2, TMEM100, TMEM88, TMOD1, TMPRSS9, TMSB4X, TNC, TNFAIP3, TNFRSF12A, TNFSF14, TNFSF8, TNIK, TNMD, TNNC1, TNNI2, TNNT1, TNNT2, TNNT3, TNR, TOP2A, TOX, TOX3, TP53I11, TPPP3, TPX2, TRDN, TROAP, TSKU, TTN, TTR, TTYH1, TUBA4A, TUBB3, TUBB6, TXLNB, TYMS, UBE2T, UHRF1, UPP1, VAV3, VCAM1, VCL, VIPR2, VLDLR, VSIR, VSTM2L, WDR64, WFDC1, WFDC2, WIF1, WWC1, XAF1, ZCCHC12, ZGRF1, ZNF185, ZNF385B, ZNF536, ZNF804A, ZNF804B, ZP2, ZP3, ZWINT, ZYX

Column: 41467_2025_62702_MOESM5_ESM.xlsx-B_Theca_cluster_genes-gene
Genes (80): ACTA2, AK1, ALPL, ANXA3, ARL9, ATP4B, AZU1, B3GNT7, CALY, CARD11, CHRM5, COL27A1, COL4A1, CRHBP, CRYM, CYB5A, CYP11A1, CYP17A1, DKK3, EPS8L3, ERC1, FAM20A, FBXO10, FGF9, FRZB, FST, GFRA2, GPX3, GRAMD1B, GUCY1A1, H1-2, HAO2, HHIP, HSD3B2, HTRA1, IL6R, INHBB, ITGA1, ITGA8, ITIH1, KDELR3, KRT19, LHCGR, MAPK10, MEDAG, MESP1, MX1, MYL7, NKAIN4, NR0B1, NTRK2, NXPH2, PHF24, PITPNM2, PNLIPRP2, PPFIBP2, PPIC, QSOX2, RASGEF1B, RBM47, REN, RSPO1, RYR3, SALL1, SCARB1, SDS, SEMA3A, SERPIND1, SFRP4, SLC30A10, SPARCL1, SPON2, STAR, TAGLN, THY1, TNNI2, TSPAN8, TUBB3, UTRN, ZFP36
